Paper: PMC8833812
Source: Rummagene, which extracts columns of genes from supplementary tables. Genes are given as human symbols even where the study used another organism, and not in the table's order.

Column: cancers-14-00476.nxml--Antibody
Genes (5): BRAF, YAP1, PLAG1, INSM1, SOX10
